Paper: PMC11012639
Source: Rummagene, which extracts columns of genes from supplementary tables. Genes are given as human symbols even where the study used another organism, and not in the table's order.

Column: ijms-25-04043.nxml-Table_2-RT-PCR
Genes (6): TRPM8 TRPV4 TRPV3 TRPA1 TRPV2 TRPV1

Column: ijms-25-04043.nxml-Table_3-Antibodies
Genes (5): TRPM8 TRPV4 TRPV1 GAPDH TRPV3
